Paper: PMC12502685
Source: Rummagene, which extracts columns of genes from supplementary tables. Genes are given as human symbols even where the study used another organism, and not in the table's order.

Column: spectrum.00381-25-s0001.pdf-0-Gene_Symbol
Genes (36): GOLGA2, LPIN2, LARS1, TOMM22, ARSB, HK2, ULK1, MFN2, PGAM5, TM9SF1, EXOC4, CSNK2A2, VPS36, MTDH, SLC3A2, SMURF1, CSNK2A1, SRC, RAB5A, ATG16L1, SEH1L, MCL1, RICTOR, MFN1, CSNK2B, EEF1A1, PIK3C3, TOMM40, TOMM20, ATG12, SNX5, VTI1A, SQSTM1, VTA1, TOLLIP, VPS41

Column: spectrum.00381-25-s0001.pdf-1-PINK1
Genes (19): UBA52, TOMM6, ATP5IF1, ATG5, GABARAPL2, MVB12A, ATP6V1G1, HTRA2, UBB, RPS27A, TOMM7, TOMM5, UBC, EIF4E2, LAMTOR2, PIK3R1, VDAC1, FUNDC1, MAP1LC3B
